Paper: PMC11490825
Gene lists read by software from the paper's tables and supplementary files (Rummagene). Names were converted to human gene symbols, whatever the organism studied; row order is not kept.

Column: main.nxml-Table_1-Indicator_Characteristics; main.nxml-Table_5-Indicator_Informant
Genes (5): KRT1, KRT3, KRT4, KRT5, KRT7
